Paper: PMC12376565
Source: Rummagene, which extracts columns of genes from supplementary tables. Genes are given as human symbols even where the study used another organism, and not in the table's order.

Column: ADVS-12-2415364-s001.docx-0-Cytokine
Genes (22): CALCA, CCL1, CCL17, CCL5, CXCL10, CXCL11, CXCL9, ICAM1, IL10, IL13, IL17A, IL1RN, IL2, IL27, IL3, IL4, IL5, IL6, IL7, TIMP1, TNF, TREM1
